Gene lists read by software from the paper's tables and supplementary files (Rummagene). Names were converted to human gene symbols, whatever the organism studied; row order is not kept.

Genes (54): ADAMTS10, ZBTB20, LTBP4, PHGR1, WNT9B, PLCE1, TIAL1, STAT6, PLEKHJ1, L3MBTL3, DMAC2, PI15, CCDC141, GPR19, ARHGEF40, LOXL1, ADAMTS8, RPL6, ALDH2, JCAD, WWP2, HDAC9, RTN1, CSH2, LCORL, BTN3A2, KNSTRN, CAPN12, GDF7, HERPUD2, MAPKAPK5, HMGA2, TMEM18, NOX4, LRP1, OR9Q1, BRAP, CLEC18A, MASP1, CENPW, MRC2, WNT7A, ZNF628, SH2B3, FTO, CCND2, CSNK1G3, SPTBN4, DDB2, ELN, NPR3, C6, FCSK, ATXN2
Column: 43856_2025_1242_MOESM3_ESM.xlsx-SD12_Lead_SNPs-gene_name

Genes (31): LOXL1, CEP120, GPR135, STAT6, JCAD, CAPN12, DMAC2, GPR19, SVIL, ACTN4, DCAF16, MRC2, SYMPK, PTPN11, WWP2, ERICH4, TWIST1, HECTD4, CD79B, DISP2, CENPW, EXOSC5, CYP2C8, RTN1, NOC3L, LGI1, LRP1, B3GNT8, DMWD, L3MBTL3, CCDC175
Column: 43856_2025_1242_MOESM3_ESM.xlsx-SD14-_GTEx_colocalization-gene_name

Paper: PMC12864890
